Paper: PMC8647662 (part 1 of 2)
Source: Rummagene, which extracts columns of genes from supplementary tables. Genes are given as human symbols even where the study used another organism, and not in the table's order.

Column: DataSheet_9.xlsx-for_R-Genes; DataSheet_5.xlsx-GSE171668-COVID-19_lung-Genes; DataSheet_5.xlsx-GSE163151-COVID-19-nasal_swab-Genes; DataSheet_5.xlsx-GSE32155-Measles-Genes; DataSheet_5.xlsx-GSE163151-RSV-nasal_swab-Genes; and 10 more
Caption: Click here for additional data file
Genes (14): STAT1 OASL OAS2 ISG15 IFITM1 MX1 IFIT3 OAS3 MX2 BST2 IFIT1 OAS1 RSAD2 IFIT2

Column: DataSheet_7.xlsx-for_R-blackNPS
Caption: Click here for additional data file
Genes (144): STAC GPSM1 NICOL1 GJA3 ASF1B ZNF324B SPATC1L CFAP119 EMP2 PHPT1 OSR2 TONSL SLC2A6 C11orf98 SLFNL1 MAN1C1 HS3ST2 LYPLA1 MACROD1 PLXDC1 ATP1A4 PNPLA2 PPA2 MRTO4 OLFM3 NFKBIL1 TBC1D26 B3GNT9 NAB2 TNNI2 SCT SLC35E1 RIMKLA MYBL1 BMI1 KDM3B RBBP6 ELANE FZD9 USP9Y MTHFD2 WIPF3 CTXND1 C5orf22 SEC13 TMEM229B MUC17 ORC3 CYP1B1 ITGA4 SLC7A4 STAC2 LNP1 GPR84 OTUD7A AEBP1 THAP12 AFAP1 DPP3 STMN3 IGSF1 SLC15A4 LRP1B KCNQ1 ENTPD2 GIT1 B3GALT6 SLCO3A1 ABTB1 SHLD1 RNF217 HNRNPLL MED18 DPYSL4 TLCD3B P2RX6 PNPLA3 MED30 GPT MRPL9 CDCA4 ANAPC13 CASP10 FGF5 IL12RB2 DDX3Y MLXIPL RAB5IF OBSL1 DENND1B SCYL2 FOXQ1 PTCH2 RAB3D BCL3 ENDOG POP7 SLC66A2 NPPC MEGF8 ADAMTS18 PNPLA7 ZFY OVCA2 FOXO6 SYNPO2L MFSD11 KBTBD11 SYT7 AZU1 CCDC154 DEGS1 TPGS1 SYNPO CCKAR GBX2 LRMDA PYROXD1 PRAF2 A2M ZFPM1 LGALSL SOX21 SORCS1 MAD2L2 EFEMP2 ZFTA RASGRF1 PRR36 H2AZ2 MCM2 TRPM2 CARS2 YY1AP1 AFG2B RIPPLY3 CDC50B UTY COX19 CHST1 RUNDC3A SMTNL2 CARD10 SLC25A44

Column: DataSheet_7.xlsx-for_R-blueNPS
Caption: Click here for additional data file
Genes (580): PRDM15 SIDT1 C11orf91 MKRN2 PKNOX1 DUSP15 PRNP RPS27 CYP2A6 SEMA5A IER5 NAE1 SLC18A1 SFRP2 AXDND1 PLA2R1 CDH15 CLPB ALG9 FBXW10B ZC3H12D SETD4 RASL10A TMEM87B CHST13 COMP COL2A1 CYP3A5 RPS3A COL4A1 PHTF2 MAMLD1 PDZD4 ACTA2 ADAMTSL5 GPR150 PDIA3 CARF LTF PEX11A PLA2G12A JSRP1 CNTFR SPSB4 C1QL3 PTPRN HDAC6 PAM ATG9A SLC26A4 PLEKHG5 FAH ADAMTSL1 ASGR1 NDUFS7 IFRD2 RNASEH2C ATG10 ATP2B3 RTL5 FOS COL5A1 PHETA1 UTS2R ADCY8 CHORDC1 TRAPPC10 JUN RCN2 CKAP2 HAP1 GRTP1 APC2 FREM3 MAN2B1 CLEC2B SOX3 ATP1A3 DGKZ ALKAL2 RPL18A CDKN1C USP49 GIPR CPLX1 AJM1 SLC6A19 FSTL3 KPNA2 PPCS PCP4L1 COX6A1 ZBTB16 SLC25A28 POLR2H PCDHB3 COL17A1 LHFPL6 WTIP ARSI BMPER ZFAND4 MYO15A STEAP1 GDF2 FSTL5 CETN3 RGR OVOL1 KLHL34 MCTP1 PFKFB4 OPRD1 THSD7A SEMA7A LMTK1 PCSK9 GDI1 FANCF CEP152 HCN2 EMD PHRF1 MZT1 SACK1B ZNF831 PTGS1 SPEG APCDD1 KANK1 CNTN2 ZNF653 VAT1L AHRR CYGB RASGRP2 TFF1 NSL1 ATP5MC3 FNDC4 STX6 ALDH18A1 ATP8B2 C9orf50 BRME1 HOXA11 EFNA2 FOSB TMEM164 VSTM2L H4C8 ATP8B3 SYCP2 SCN5A ICAM1 TMEM87A FAM162B EEIG2 VXN SPTBN5 TNFAIP2 PYM1 LGI3 RAB3IL1 FAM171A1 ST8SIA1 CATSPERQ BCAP29 HHIPL1 KRABD3 ITPR1 ACTN2 PRX RPL12 KLHL7 AMBP TOP2A NRARP PRSS35 SIX6 FOXC2 LIMD2 CDK19 KMT2B EIF6 GPR135 ECRG4 CDHR1 C16orf96 H3C2 NDRG4 PPFIA3 TLE1 MUC5B JCAD KLF15 PSTK MUC6 LRP4 EPHA5 EVX1 MMUT MRPL15 SLC9A2 BZW1 DCLK1 CD19 FAM89B NRXN2 DPEP1 AMZ1 ACOXL SLC33A2 RPS6KA4 ELMOD2 PRDM13 KLHL35 SNRPC TSPAN10 CHAT H2BC18 WNT7A CCDC18 TRABD2B EPB41L3 CYLD KCTD12 NBPF14 RHBDD2 SLC22A11 KIF26A MGAT5B SIK1 COXFA4 FANCI FRMPD4 GSAP PTPN7 CTCFL MMP10 LASP1 NUDT16 SYNGR3 CENPC EEF1B2 EPB41L2 VRTN ZFR2 ZNG1A MXD3 BRSK2 SPOCK3 RTN1 SOX17 BCL11B SLC34A2 LMX1A VSTM2A SATB2 TMEM117 STATH CBFA2T3 HINT1 LINGO1 IFNL4 ASCL2 SLC4A4 BSN CYP27A1 DBI LIMD1 GPR78 METTL25B DCAKD NDUFB1 ANKRD36B GRIN1 TMEM150B E2F7 LRRC61 NFIX FIBCD1 NOL4 ECI1 VBP1 RAB11FIP5 TEDC2 CUL4A NRGN KCNG2 NFATC4 PLEKHA2 MCM5 SEC14L2 SCN4B GAREM2 CEP76 ELF5 FBXO36 TAP2 SERGEF NPIPB4 SRD5A2 RAD1 FAM78B SDHAF3 KCNT1 YBEY BMP2 SLC68A1 ZNF792 OTOP3 SLC39A7 TACC3 CYP2A7 SHLD2 ETV2 ZNG1B TMEM208 NGEF FOXS1 KCND1 ADARB2 BEND6 S100A2 PRR5L PAIP1 CEMIP CAPN13 HPGD RPS15A H1-5 TCEAL9 RRAD NEU4 FEV DNAAF5 CYP2B6 ATP5PB ERAP2 CPTP RNASEH2A ROPN1B PCDHGA9 ADA2 HS1BP3 HR L3MBTL1 IRX2 SRRM3 ACVR1C SAT2 NTS HSF2 TCEAL8 FGF2 RBMXL2 SELENOK ADCK2 BRSK1 SUSD4 CCNF PLD4 GCM2 GPR153 KLHL28 LINGO4 FJX1 CYP4A11 JAKMIP3 MGAT4B RASSF9 CBLC ESPNL BUB1 SPRN ESD ADAM28 MUC5AC AIRE ABCB11 PI4KA CPNE9 FAM107A HNMT CALD1 PEAR1 CAMKV TEX101 BPIFB1 DLX1 LTBP3 ANLN SPSB1 CCDC144A SERPINB11 CACNA1I ABCA3 ZFYVE9 SDK2 HOXC13 TP63 WHAMM LRRC73 EIF1AX TRIQK CDK5R2 TENM3 POU5F1 SLC22A16 SLC35F3 TWF2 MPST ATG5 ABRACL TMEM132E KIAA1614 SCRT1 KSR1 STMN2 NRM GLS2 ARL5A RTP5 DCLK2 KATNBL1 CBLN4 CYP4F12 MYOD1 SGSH GAS2L1 ADCY5 KLHDC4 PIGQ ACO1 DNASE1L2 H4C2 SHISA9 TMEM132D GOLGA6L10 TSPO NTNG2 ACBD5 SORBS1 COL18A1 ALDH1A2 STXBP6 RPL7 SYNJ1 ISX ADM2 LIPA DUSP22 FBXW9 COX6C SPINK4 LAMA3 ZNF736 CFAP418 CEACAM3 HAAO PEX11G RPS26 UBALD2 SOCS1 NFXL1 SIPA1 RPL29 SLC8A2 TEX264 TNFRSF19 INPP5F DACT3 MOSPD3 NECTIN3 PTPRG INHBB SHISA3 C2CD2L CHCHD7 RNF31 PTPRZ1 POSTN FN1 FMO5 TIFAB ZNF469 BRD2 TNC SLC39A5 EXTL1 TFPI2 TRIM58 ISLR2 PXK SRP9 SOX11 COL4A6 SLC6A17 RNASE1 PRRT2 ABO OPRL1 MGST1 ADAMTS15 ZNF804A LIG3 TOP6BL FMO2 CYP24A1 TMUB1 INSM1 RPS23 EZH1 POU3F1 PLG CACNA1G RBFOX1 SULT4A1 IFT20 VGLL2 ARHGAP21 PDE1C MMP21 ACSL1 SLC26A2 TRPC6 SHOX LAMP2 WNT7B PKDREJ POPDC1 GALNT14 RPL21 LNPK ZNF777 TECTA C1R PTPN14 TBX20 ADGRE2 ADCK1 ZNF707 MID2 MAPK11 MVB12A GOLGA6L9 SERPINB7 GATA5 GPR88 HCK VPS45 MME SERINC5 CAVIN3 GPR101 DLX3 RET SYN2 RELB KRT5 SEZ6L2 TMEM260 CA12 TMED3 ZNF675 ATP8A1 LUZP1 WNT6 LGALS9B SERPINB4 TBX21 WDR89 CAVIN1 TMEM33 NDOR1 TPD52L1 EPCIP GRM2 MAMSTR

Column: DataSheet_7.xlsx-for_R-brownNPS
Caption: Click here for additional data file
Genes (492): A2ML1 RASGRP3 DGKI KRT4 TMPRSS11F SYT8 TBC1D30 CAND2 SPARCL1 RGS7BP GNAO1 CAMK2B UNC13A IVL CHRNA4 CIDEA ABLIM3 CYSRT1 FHIP2A MASTL ARL4C CCDC43 UAP1L1 TMPRSS11D DIPK2A FAM131C DYRK4 GPR176 SPRR3 ONECUT3 SLC28A2 CHAC1 LPIN1 CIMAP2 GPRC5B DAO CDC42EP1 NANOS3 XRCC3 USP6 MKI67 TSKS KRT6A TNFRSF11B TMC1 ZNF81 KIFC3 KRT17 UNC5C CHP2 RAPGEF1 PPP1R3C FHDC1 TRIM2 VGLL1 POFUT4 MXD1 PRKAR1B ANKRD10 DTNA AFAP1L1 PHLDA1 MLLT11 RNASE7 MSMB TMEM63C LRP2 RHCG CHST2 MOV10L1 ABCC6 PSCA TRAF1 HAUS5 NCKAP5L PLEKHG6 SLC24A4 FOSL1 OCSTAMP SLC6A4 PRMT7 GATA3 GPRC5A YOD1 PRSS22 TP53INP2 SERPINB2 SLC24A2 KCNJ11 TMEM229A PEAK3 SPINK5 KLK12 PRDM1 MAB21L4 GNA15 TREX2 URB2 LDHAL6A IL18R1 TCHH SPATA24 TAFA2 VAX1 BPGM NDRG2 TSPAN9 POLDIP2 COL4A4 GHITM TIMP2 ADIPOR2 NR3C1 SLC16A8 SLC38A3 PEG3 STAP1 KRT78 EHD2 PTK6 FLG PIGB NPIPB5 CEP295NL SVOP RTL8A MYOCD ABCD1 TOP3B CPM SLC25A23 SPRR2D FBXL7 CDKN2B GGCX NLGN2 NIBAN2 TPX2 FBXO32 IER3 SESN2 CRNN SPINT1 TMEM132C GATAD2A ARK2C TUBB4A LRRC20 CRISP3 KPRP MUC21 FMOD KCNN3 NPAS3 MAP3K9 FBN2 L1CAM ITGA9 SLC13A5 VSIG10L KSR2 GKAP1 KIF7 EDN2 MYEOV NGFR LYPLAL1 AIF1L TFAP2B SPRR1B TMEM132A PDGFRB ARHGEF15 RNFT2 UQCRHL PKP1 CLDN5 SMG8 SLC25A43 RIMS2 CLDN12 CACNA2D2 NALF2 PALM3 SURF4 CLCN1 TFAP2A CENPV IL1RN ALOX12 MYL2 KIF2C FBN3 KRT13 SLC36A1 AMACR DUSP5 NRL CAPN14 SPNS2 CSMD1 GPRIN3 UPP1 HES6 PCDH19 ATP10A CD109 PPL NCAPH2 RAB30 SLC39A10 ZRANB3 IKZF4 DLGAP2 GRIN2C IL36A ADGRA2 GDA SGPP1 FGFR1OP2 MRPS9 GPC6 SLC5A5 TG NAT2 RNF181 SNED1 MAL FOXE1 VSIG1 JCHAIN ZC4H2 RTN4RL1 NCCRP1 PCDHA4 KCNJ15 SEMA3F BLACAT1 MDFI FUT6 PADI1 NEU2 AJAP1 NIF3L1 PNMA8B SLC22A7 TMEM198 HOXC4 CPAMD8 SIM2 SPN FSD2 CCN1 BCAS4 UNC80 PLCB3 MAGEL2 TMEM158 MN1 SBK3 IP6K3 CRYBG2 ADAMTS1 PAX9 FGFBP1 ITPRIP CABLES1 PNMA2 SMO METTL21A PHF5A SHMT1 SH2B3 GPX3 ESPL1 CRCT1 SGCD ADK HMCN1 TMPRSS11E SLC25A18 ZC3H10 CEACAM1 MUC22 ZNF497 GRHL3 NOX4 ARHGAP9 MUC4 RADX PAX1 UST HEG1 NUTM2G CSMD3 DPF3 SLCO4A1 LAMC3 SLC17A1 AVPI1 ALDH3B2 GCNT3 IGLL5 SLC6A2 TFR2 VWA5B1 PACSIN1 EEPD1 TRPM6 TMEM130 CHRNE FBXO7 FLNC DPYSL2 NEURL1B ATG9B COL6A6 BPIFA1 KCNMA1 SELENOV RAX2 TRPM3 SBSN TMEM175 TENT5B MAP4K1 ATP1B2 CNFN ALDH1B1 WDR87 LSM11 COL27A1 TGM3 ITIH5 CST8 GPX7 AIRIM RASSF10 MDGA2 IL2RG PNOC ZNF365 KRT82 FGFR1 COL12A1 CSMD2 PRB3 STC1 SPRED3 METRNL PANX1 ZNF630 SH2D3A H2BC15 NOL11 GPD1 AGPS SPRR2E S100A8 RPL3L NATD1 GAS1 B3GALT5 RND1 NFKBID C1orf116 VASN HSPB8 KLHL14 NME8 OGG1 NCKAP5 NRIP1 ADAMTS14 SERPINB13 B3GNT3 C6orf120 PDZK1IP1 ZNF569 SLC4A3 CORO2B HMX1 ZNRF4 SERTAD2 PRSS8 SH2D3C SPRR2A TGFBR3 DCAF17 COL6A2 CDK5R1 EMP1 TMPRSS11B MSL3 RNF222 S100A7 PTPRB SLC5A6 PLBD2 VIL1 PITX1 TICAM1 PGCKA1 AMOTL1 RAX TRPV3 MYO1A SLC5A11 GCSAM LYPD3 NPTX1 TIGAR TENM2 ARL6IP4 PLCXD1 PEDS1 IL1A PGF BAHD1 ILDR2 ST18 SYT12 CNN1 EPS8L1 SPRR1A FANCG SLC2A10 LOXHD1 MYO7B NR4A1 ISOC2 PRSS27 INPP5A TRIM71 GRB10 PLAU KRT80 NLGN3 DISP2 KLF17 FCER1G ZNF185 SLC5A10 HMOX1 XIRP1 CD34 KCNS1 TULP1 MANEAL MAFF CX3CR1 HOPX EMILIN2 KCNH4 ZNF585A PRODH ZNF540 SRRM4 GNPNAT1 ECM1 IL17F ACAN SKIDA1 TST RNF39 CCDC196 HILPDA IL36R NDC1 DOLPP1 TGM5 TMEM79 IL23A TGM1 BUB1B PPP2R3A BEGAIN POU2F2 ZNF77 SCEL TRIP10 S100A9 KRT16 FAM25A DNM1 TEK GDF7 ATOH8 IL7 MEGF6 SPINK7 PREP

Column: DataSheet_7.xlsx-for_R-greenNPS
Caption: Click here for additional data file
Genes (197): IPPK RAC2 GPR65 EHD1 PRKCB HSPA6 SERPINA1 EGR1 ADH7 TNFRSF10C PAX5 DNAH17 PAG1 RIN3 DYSF FTL ITGB2 PLEK CLEC4E RUBCNL MEFV SLA PHACTR1 ANKRD44 IFRD1 PTGS2 PGGHG PLEKHG2 MEGF9 OSM PECAM1 PFKFB3 FGR ANXA6 TRAF3IP3 TYROBP LCP2 PTPRC TREML4 IFNGR2 GADD45B CCDC80 ADAM19 LRRK2 CREB5 MNDA NCF2 PLAUR FLI1 LMNB1 FLNA ZFP36 GALK1 JAZF1 CSF3R HCAR2 NCF1 PIK3AP1 FCAR RGS2 MYO1G IL12RB1 JAK3 CLEC7A CYTIP TNFRSF1B CXCL1 RAP1GAP2 APOBR HELB ADM CARD16 TREML2 NFIL3 NFKBIA HPCAL1 APBB1IP MGAM RCSD1 CCR1 FYB1 CXCR2 GRAMD1A SOCS3 ALOX5 NCF4 HK3 JUNB TNF FCGR3B LAT2 SP140 DOCK10 IL1B ARHGAP25 ZSCAN30 TAGAP FFAR2 PLXNC1 SKAP2 TMEM140 RASAL3 MS4A1 FMNL1 HCAR3 DUSP1 ELMO1 TREM1 PPP1R3B PROK2 PIK3CD SH3BGR PADI2 SELL SH2B2 SLC2A3 BANK1 HLX ARHGAP45 LCP1 IKZF3 NFKB2 PREX1 FCGR2A SNX10 NFAM1 FPR1 RNF24 CD83 G0S2 IKZF1 PDE4B LAPTM5 PIK3CG NAMPT PARVG MEF2C CSF2RB AQP9 BCL2A1 ADAMTSL4 CXCL8 FCGR3A DOK3 RNF149 MMP9 LTB WDFY4 TTN PPP1R18 SRGN RGS1 RGS19 VSIR TLR4 RASSF2 CR1 CD93 CCDC141 NCKAP1L ITGAX IRAG2 CCDC136 IFITM2 NFE2 VNN2 PIK3R5 MUC2 SASH3 BEST1 THEMIS2 FPR2 IRF8 CYTH4 GNG2 MYO1F CCL5 LILRB3 CXCR1 CSRNP1 TMC8 SLC11A1 CD52 DOCK2 BTG2 MMP25 ITGAM SLC28A3 EVI2B AFF3 ADAM8 SAMSN1 MCEMP1 FERMT3 WIPF1 FCN1 NABP1

Column: DataSheet_7.xlsx-for_R-greyNPS
Caption: Click here for additional data file
Genes (15): EIF1AY MT1E IL2RB RPS4Y1 LAMB1 SRPK3 SNCA PARD6G COL7A1 PHKG2 SNAP47 RBP1 KDM5D CAPN8 ATP12A

Column: DataSheet_7.xlsx-for_R-magentaNPS
Caption: Click here for additional data file
Genes (133): C1QC DDX60L IFITM3 LAMP3 STAT1 LRRN2 FGD2 PLSCR1 GIMAP4 IFIT2 SAA2 APOBEC3G IFIT1 RARRES1 NEXN EPSTI1 CD2 RTP4 TGM2 APOL1 HDAC9 CCR5 IFIT3 IDO1 PLAAT2 CHRNB2 APOL4 MX2 IFI6 GIMAP6 PRR5 HMGB3 SLC15A3 SAMD9L WARS1 ETV7 IFIH1 TRANK1 CXCL9 SERPING1 CMKLR1 C3 ZBP1 BST2 OAS1 SMTNL1 BATF2 DLGAP3 UBD SLAMF7 OASL LIF IFI44L GBP2 ABCC4 CDC20B PLEKHG4B IFI35 MT2A IRF7 DPYS CARD11 BCL2L14 RUFY4 DHX58 HERC5 CCL2 GRIP2 C1QA OAS2 CD300E VAMP5 CD274 RIGI OAS3 IFITM1 IFI27 IFIT5 GZMB CYBB UBE2L6 PLVAP ISG20 ATP13A5 TFF3 ISG15 MX1 CXCL11 USP18 EGR2 SAMD9 SECTM1 RSAD2 FRMD3 NUPR1 GBP5 MUC13 CXCL10 ZFHX4 LAG3 GBP1 TNFSF10 SERPINB3 APOBEC3F TYMP CMPK2 DDX60 HERC6 ATF3 TFCP2L1 SAA1 PRF1 TRIM31 GSDMB MLKL GIMAP7 ANPEP SHFL FOXN4 SP110 UGT2A1 XAF1 PAX3 KLHDC7B NEK2 HELZ2 GBP4 CX3CL1 PLK4 PARP14 PNPT1 PLEKHA4 TNFRSF12A

Column: DataSheet_7.xlsx-for_R-redNPS
Caption: Click here for additional data file
Genes (157): BCAM ANP32B TAL1 HBB MSR1 CEACAM21 SFTPB NPB SARDH CNNM2 ADPRH FBLN2 ARFGAP3 CPB1 LIPE BCO2 MYO6 DENND5B SLC3A1 ITGAD ABI3 MAB21L2 CALHM3 OR1N1 KLHDC7A BMP8B ZNF343 SGMS1 PLS3 CACNA1F ENPEP PCDH10 TMEM70 DMGDH VGF GABRG3 CCDC73 PTMS SHISAL2B GUK1 SIMC1 PAFAH1B3 MSRB2 ADRA1A NBPF12 FGF9 ABLIM2 TERT ADPRHL1 CNTD1 CRAT SLC46A1 RPRML ABHD14B MRGPRF TRPV2 JPH1 EPGN CYP26C1 GPR83 SLC7A5 BLOC1S3 TM7SF2 MFAP3L CSPG4 GPR55 ACP6 ADA NT5M B3GNT8 SELE FCHO1 SLC6A1 ADGRG6 PTCH1 PPM1D CADPS NIBAN3 KIF5A SYT3 SP9 STARD4 TMEM250 FGF8 TSPAN5 SIGLEC1 ICAM5 UNC13C CCDC61 SPI1 KCNG1 SKOR1 NLK ZBED3 STRIP2 BOD1 DUSP7 FIGNL2 WHRN MBD6 PDLIM3 EGFLAM MAPK12 MRPL46 LPA XKR3 PEBP4 HINT3 ADGRG3 VSTM4 COL25A1 RNPEPL1 CENPA KCNB2 HTR1F MAMDC4 ANO5 BLM OSGIN1 EDDM3B OR4D2 CPNE5 GATA2 SLAIN1 AP3B2 DLX2 ZC3H12A PNLDC1 ARHGDIG SCUBE3 DHRS12 APBA1 ACE PXDNL PROKR1 OR4D1 COX8A KLF12 GLI1 COL6A1 GSDMD OR10A4 SSH1 ESAM MARVELD1 ESR1 EGR3 ZNF536 ELOA ADAMTS3 EPOP SHISA7 RNF212 KCNK18 SLC26A11 BDNF P4HB

Column: DataSheet_7.xlsx-for_R-turquoiseNPS
Caption: Click here for additional data file
Genes (502): KRT15 C8orf34 PI3 CACNG6 FABP5 DNAH9 KLHDC8A TCN1 DYNLT2B CCDC146 KLHL6 MUC15 BBS12 SCGB3A1 C12orf75 TSPAN6 PPP1R42 NOS3 LAMB3 TCIM NME5 NEK10 DRC10 PROS1 SGMS2 LZTFL1 CFAP47 RASAL1 SULT2B1 SH3RF3 NWD1 MYRF CNGA4 CCDC89 IQCK PDLIM4 POLQ MPDZ DNAH10 AZGP1 BTNL9 CSPP1 PLEKHB1 WDR97 ZNF467 FYB2 ANKRD18A RIBC1 LRGUK TMEM178A PHLDA3 NUCB2 TMEM230 CLXN COL28A1 CD164L2 DLEC1 IL33 CFAP57 ARMH4 S100A4 TMEM212 APOE CFAP206 AKAP6 ANKRD66 CPA4 CFAP77 CFAP100 AHNAK2 TRMT9B APOBEC3A FABP6 RYR1 IFT46 IFT80 MORN5 CCDC170 CYP2A13 C1orf87 UCN3 SPATA17 CFAP53 SAMD15 DNAH12 SAXO4 SPHK1 CD200R1 ADAM12 DAW1 ENPP3 CEACAM6 CCDC181 ODAD4 EPPIN MNS1 DNAH7 CFAP52 VEGFA CD36 ANKRD18B S100A16 CDHR4 DTHD1 DNAH5 THNSL2 CERKL ADGB TEAD2 TMEM213 AK7 FUT2 KYNU ZC2HC1C PTN C10orf67 E2F8 CA5B COL21A1 HES4 CD38 AADAT N4BP3 CETN2 FCGBP ENO2 CAPN9 PIEZO2 CCDC81 ARHGEF33 XDH FOXJ1 RPTN VSIG2 EFCAB10 LY6D CABCOCO1 GPR162 RFX3 RNF152 CWH43 SYNE1 CFAP210 ZNF251 RPRM MUC1 ALPL TTC23L GAS2L2 CFAP251 PALMD CYP4B1 MT1X CLIC3 TMEM190 HSD17B13 DYNLRB2 HAGHL DNAAF1 AKAP14 FZD5 RBM24 S100A14 RSPH1 KRT14 MAOB GSTA1 SLC9C2 BBS4 EXTL2 FAIM DNAH11 SOX5 GRAMD2A AK8 CRIP1 SLC27A2 CYP4F3 CCDC33 FILIP1 CDHR3 FBXW10 ARMC3 DMRT2 IGFBP5 SACK1A DNAH3 TEX9 CES1 RNLS MS4A8 DRC12 CLGN FUT3 SPATA33 PDE8B TTLL6 CFAP70 CFAP157 GEMIN7 MLF1 ARL4D TXLNB PACRG DMRT3 SLC52A1 CCDC30 HMGN5 C1orf141 PTGFR FHOD3 SDHC MYCBPAP DOC2B ADGRV1 DNER CCDC39 HEY2 C6orf118 SSUH2 MT3 EFCAB7 RAB6B DYNLT5 TEKT1 BCAT1 CEACAM5 EFNB3 OSBPL6 DSC3 DNAI7 NOS2 CTNNAL1 SMARCA1 PTRH1 MYEF2 CFAP65 GSTA2 CYP4F11 STOX1 GRM7 SEC14L5 RIIAD1 FGFR3 FAT2 PPP1R9A COXFA4L3 WDR49 CCT8 CCDC191 STMND1 DUOX2 FLACC1 ANKDD1B FAM216B TEX26 SCGB1A1 CDC25B IFT25 SYNE3 ASB14 DYRK3 CFTR SLIT2 TEKT3 IFT56 HYDIN HOATZ NUDCD2 TNNI3 C7orf57 CEP126 LMNTD1 ERICH2 RYR3 TCTN1 GRM5 ANKRD65 PIH1D2 OSCP1 NPHP1 CLCNKB TFEC HHLA2 SLC1A1 C11orf16 VCAN AADACL2 GAN TTC16 SPATA6L SPAG17 DSCAML1 TCTN2 USH1C FRMD8 MROH9 PROM1 SLC8B1 MAP1B ADCY2 TTC21B SEC14L3 IQUB ODAD2 PTPRH ADIRF EFHB CFAP43 CFAP45 EML1 CFAP74 DIXDC1 RAB3B ANKRD36C SLC23A1 LRRC36 SPACA9 SLFN11 ONECUT1 DNAAF19 PIERCE1 NCR3LG1 VWA3B PROM2 LRRC74B IGFBP7 ZNF474 CRACD ODAD3 TUBA1A FAM81B ODAD1 B4GALT6 ALDH3A1 IL20RB CHST9 CXCL2 SLC6A16 MORN2 BEST4 CCDC60 DRC2 PPARGC1A CFAP99 DRC8 SFN DUOXA2 CAPS2 TSPAN11 P4HA2 FRMPD2 LANCL2 PZP ESPN ASS1 CFAP299 CBY1 CCNJL THSD4 VWA3A PPIL6 SVOPL DSC2 LRRC23 KRT24 TSPAN19 VNN1 ZNF808 GSTM2 GBP6 CFAP54 DRC7 C15orf62 TMEM232 ANKFN1 HNRNPUL2 SNCG MORN3 TMEM67 TEKT4 UNC13D EFCAB6 SHANK2 GNA14 CFAP91 DNAI2 SORD FHL2 CAPSL SLC7A2 MACC1 IGFBP3 FHAD1 CFAP44 EFHC1 DNALI1 CCDC160 RSPH4A DNAI4 BRCA2 OXTR FZD6 RAET1E DCDC2B FER1L5 RXFP3 NELL2 ENKUR PTGES DZIP1L MAP9 DNAH6 CIMIP2B CLCA4 AGR3 MYCT1 ATF7IP2 ERICH3 ZBBX UPK1B LRRC4 FAM81A RGS22 DCDC1 KLK10 NAPRT ECT2L LDLRAD1 DRC5 C22orf15 SPMIP6 CD200R1L BIN1 LRRC46 ZNF254 APBB1 CAPS ANKUB1 CD177 CD163 ABHD12B NDUFA12 LRRIQ1 STK33 ST6GALNAC2 DRC1 CDON SLC13A3 C11orf97 TPPP3 SPEF2 KIF6 CATIP CFAP300 TOGARAM2 DNAI3 IGSF10 GABRE IFTAP TMCC3 CFB SNTN CIMIP1 KCNK6 HSPA4L CROCC AKR7A2 CFAP69 DRC3 WDR54 FGF14 PLAT ATP10B ENPP5 LPGAT1 AKR1B10 ZNF431 TM4SF1 CLHC1 DYDC2 APOD STOML3 FURIN GIPC2 TMEM178B EHD3 PRR29 PTPRT KIAA2012 EMB RP1 SPAG6 CFAP96 LCN2 AK9 CFAP107 ZNF628 CCDC40 PHGDH RAB37 DNAI1
